Source: Rummagene, which extracts columns of genes from supplementary tables. Genes are given as human symbols even where the study used another organism, and not in the table's order.

Genes (20): AFF2, ATN1, ATXN1, ATXN10, ATXN2, ATXN3, ATXN7, CACNA1A, CNBP, DMPK, FMR1, FXN, PABPN1, PPP2R2B, RUNX2, TBP, TBX1, TCF4, ZIC2, ZIC3
Column: 9115364.f1.pdf-0-Unnamed_0

Genes (339): AAAS, ABCB11, ABCC6, ABCC8, ACAD9, ACADL, ACADM, ACADVL, ACAT1, ACOX1, ACSF3, ADA, ADAMTS2, ADGRG1, AGA, AGL, AGPS, AGXT, AIRE, ALDH3A2, ALDH7A1, ALG6, ALMS1, ALPL, AMT, AP3B1, APOB, AQP2, AR, ARG1, ARSA, ARSB, ASL, ASNS, ASPA, ASPM, ASS1, ATM, ATP6V1B1, ATP7A, ATP7B, ATRX, BBS1, BBS10, BBS12, BBS4, BCHE, BCKDHA, BCKDHB, BCS1L, BLM, BSND, BTD, BTK, CAPN3, CASQ2, CBS, CDH23, CEP290, CERKL, CFTR, CHM, CHRNE, CIITA, CLCN1, CLN3, CLN5, CLN6, CLN8, CLRN1, CNGB3, COL27A1, COL4A3, COL4A4, COL4A5, COL7A1, CPS1, CPT1A, CPT2, CRB1, CRPPA, CTNS, CTSK, CYBA, CYBB, CYP17A1, CYP19A1, CYP1B1, CYP27A1, DBT, DCLRE1C, DES, DHCR7, DHDDS, DKC1, DLD, DMD, DNAH5, DNAI1, DNAI2, DOK7, DPYD, DSP, DYSF, EDA, EDAR, EIF2B5, ELP1, EMD, ERCC6, ERCC8, ESCO2, ETFA, ETFDH, ETHE1, EVC, EVC2, EYS, F11, F8, F9, FAH, FAM161A, FANCA, FANCC, FANCG, FH, FKRP, FKTN, G6PC1, G6PD, GAA, GALC, GALK1, GALT, GAMT, GAN, GBE1, GCDH, GFM1, GJB1, GJB2, GJB6, GLA, GLB1, GLDC, GLE1, GLUL, GNE, GNPTAB, GNPTG, GNS, GP1BA, GP9, GRHPR, GUCY2D, HADH, HADHA, HAX1, HBB, HEXA, HEXB, HFE, HGSNAT, HJV, HLCS, HMGCL, HOGA1, HPRT1, HPS1, HPS3, HSD17B3, HSD17B4, HSD3B2, HYAL1, HYLS1, IDS, IDUA, IL2RG, IVD, KCNJ11, KCNQ1, L1CAM, LAMA2, LAMA3, LAMB3, LAMC2, LARGE1, LCA5, LDLR, LDLRAP1, LHX3, LIFR, LIPA, LIPH, LMNA, LOXHD1, LPL, LRPPRC, LZTR1, MAN2B1, MCCC1, MCCC2, MCOLN1, MED17, MEFV, MESP2, MFSD8, MKKS, MKS1, MLC1, MMAA, MMAB, MMACHC, MMADHC, MMUT, MPI, MPL, MPV17, MTHFR, MTM1, MTRR, MTTP, MUTYH, MYO7A, NAGLU, NAGS, NBN, NDRG1, NDUFAF5, NDUFS6, NEB, NPC1, NPC2, NPHP1, NPHS1, NPHS2, NR0B1, NR2E3, NTRK1, OAT, OPA3, OTC, PAH, PC, PCCA, PCCB, PCDH15, PDHA1, PDHB, PEX1, PEX10, PEX12, PEX2, PEX6, PEX7, PFKM, PHGDH, PKHD1, PLP1, PMM2, POLG, POMGNT1, PPT1, PROP1, PRPS1, PSAP, PTS, PUS1, PYGM, RAB23, RAG1, RAG2, RAPSN, RARS2, RDH12, RPE65, RPGRIP1L, RS1, RTEL1, RYR1, SACS, SAMHD1, SBDS, SEPSECS, SGCA, SGCB, SGCD, SGCG, SGSH, SLC12A3, SLC12A6, SLC17A5, SLC22A5, SLC25A13, SLC25A15, SLC26A2, SLC26A4, SLC35A3, SLC37A4, SLC39A4, SLC3A1, SLC4A11, SLC6A8, SLC7A7, SMARCAL1, SMPD1, STAR, STS, SUMF1, TAT, TCIRG1, TECPR2, TFR2, TGM1, TH, TMEM216, TMEM67, TPP1, TRDN, TRMU, TSEN54, TSFM, TTC8, TTPA, TYMP, UBR1, USH1C, USH2A, VPS13A, VPS13B, VPS45, VRK1, VSX2, VWF, WNT10A, XPA, XPC, ZFYVE26
Column: 9115364.f1.pdf-2-Unnamed_0

Paper: PMC11919036
